Paper: PMC11759886
Gene lists read by software from the paper's tables and supplementary files (Rummagene). Names were converted to human gene symbols, whatever the organism studied; row order is not kept.

Column: supplementary_table_bbaf025.xlsx-TableS2-Unnamed_2
Genes (45): ACTB, TIMD4, CENPL, TREM2, QPCT, STAT3, MAPK8, CDK1, LRP4, UBE2T, AURKB, LPAR5, NFKBIE, CCNA2, TOP2A, BUB1, KIF11, PAK6, AURKA, YKT6, ARHGAP9, CCNB1, GABPB1, STMN1, DARS2, GNA13, THRAP3, IL6, RRBP1, DCN, COL14A1, LUM, LAG3, ETV5, MYC, RXRG, CDH2, FOXM1, OGN, FN1, TNF, CALML5, CXCL1, PLK1, NPC1
